Paper: PMC9971732
Gene lists read by software from the paper's tables and supplementary files (Rummagene). Names were converted to human gene symbols, whatever the organism studied; row order is not kept.

Column: fphar-14-1125753.nxml--Transcript_factor
Caption: targets, and the normalized enrichment score (NES) was calculated and used for ranking purposes (**Table 2**)  The top ten transcription factors (ranked by NES) related to six core targetsMAFBATF6POU3F4CBFBCEBPAFOXO1FOXA1NKFB1SLC18A1POU4F3
Genes (9): MAFB, POU3F4, POU4F3, SLC18A1, FOXO1, FOXA1, CEBPA, ATF6, CBFB
